Paper: PMC3846907
Source: Rummagene, which extracts columns of genes from supplementary tables. Genes are given as human symbols even where the study used another organism, and not in the table's order.

Column: 1559-0275-10-11-S1.xls-Multiple_peptide_identification-Unnamed_1
Caption: compare RA with SpA. The strategy employed in this study is shown in Figure **1**  Additional file 1: Table S1Details of proteins and peptides identified in the study  Click here for file
Genes (124): A1BG A2M ACTB AFM AGT AHSG ALB AMBP APCS APOA1 APOA2 APOA4 APOB APOC3 APOD APOE APOH APOL1 APOM ATRN AZGP1 BCHE BTD C1R C1S C2 C3 C4A C4BPA C5 C6 C7 C8B C8G C9 CD14 CD163 CD5L CDH5 CFB CFH CFHR1 CFHR3 CFI CLEC3B CLU COMP CP CPN2 CRISP3 CRTAC1 CSF1R ECM1 F10 F2 FGA FGB FGG FN1 GC GGH GSN HABP2 HBA2 HBB HGFAC HP HPR HPX HRG IGFALS IGLL5 ITIH1 ITIH2 ITIH3 ITIH4 JCHAIN KLKB1 KNG1 KRT1 KRT10 KRT14 KRT17 KRT2 KRT6B KRT9 LBP LCP1 LGALS3BP LRG1 LTF LUM LYVE1 MMP3 MPO ORM1 ORM2 PGLYRP2 PI16 PKM PLG PLTP PON1 PRG4 PZP S100A8 S100A9 SAA1 SAA2-SAA4 SERPINA1 SERPINA3 SERPINA4 SERPINA6 SERPINA7 SERPINC1 SERPIND1 SERPINF1 SERPINF2 SERPING1 TF TFRC TTR VCAM1 VTN

Column: 1559-0275-10-11-S1.xls-single_peptide__identifications-Unnamed_1
Caption: compare RA with SpA. The strategy employed in this study is shown in Figure **1**  Additional file 1: Table S1Details of proteins and peptides identified in the study  Click here for file
Genes (78): AASDH ABHD14B ADGRV1 ANKRD26 ANPEP APOC2 APOC4 ASCC3 BNIP1 C10orf88 C1QB C1RL CBLL2 CCDC121 CD44 CDHR3 CFD CHI3L1 CHL1 CNDP1 CNGB1 CNTRL COL18A1 CPB2 CPN1 CRP DMD F12 F13B FCGBP FCGR3A FETUB GAPDH GDPGP1 GPLD1 HP1BP3 HPF1 IGFBP6 ING2 IQCE KRT80 LCN2 LILRA3 LRP1 MACF1 MCAM MMP2 MMP9 MRC1 MST1 MVB12A NPC2 PARP1 PCYOX1 PIGR PILRA PROCR PROS1 PRTN3 PSMD1 PTGDS PVR S100A11 SELENOP SELL SEMA3F SERPINA5 SF3B1 SLC38A11 SOD3 STAT5B SUN3 SYT13 TGFBI TIMP1 TUBA8 UBC VASN
